Paper: PMC8073914
Source: Rummagene, which extracts columns of genes from supplementary tables. Genes are given as human symbols even where the study used another organism, and not in the table's order.

Column: 12885_2021_8210_MOESM2_ESM.xlsx-Sheet1-Supplementary_Table_1_KD_genes_and_their_regulators
Caption: events. First, we obtained two expression profile datasets of GCs from the GEO database (GSE**1**)  Additional file 2. Contains KD genes and their regulators. The gene name and associated TFs and miRNAs are reported
Genes (27): ABCE1, ACADVL, ACP6, ANXA5, DERL1, EIF3H, ETFDH, FMO5, GALNT7, HMGB2, MAD2L1, MRPL13, MRPS28, MTSS1, NAA15, NR3C2, PFAS, PGRMC2, POLR3C, PON2, PPID, RNF139, SMARCA5, SPCS3, SPOCK1, TRPA1, TYW2
